Source: Rummagene, which extracts columns of genes from supplementary tables. Genes are given as human symbols even where the study used another organism, and not in the table's order.

Genes (183): PIGG, CHPF, UGT2B7, GCNT3, RPN1, TNKS2, SLC35B1, NDST4, CHSY1, UPP2, POFUT2, NDST2, HS3ST5, PIGS, PIGY, LARGE2, DPY19L4, UGCG, MFNG, DPM1, UGT8, B3GNT5, POGLUT1, TNKS, SIRT1, PIGZ, FUT1, PIGN, GXYLT1, SIRT3, FKRP, C20orf173, HS3ST1, HS6ST1, FUT4, CHST1, POFUT3, PIGC, KDM5D, B3GLCT, POGLUT2, OCA2, FUT5, SLC35B4, GLT8D1, SIRT2, POMGNT2, GCNT4, CHST8, PNP, CHST13, HS3ST3B1, UGT2B28, SIRT4, B3GNT7, GLT8D2, MGAM, GCNT2, XYLT1, UGT2B11, PIGH, PIGP, XYLT2, STT3B, POFUT1, FUT6, GBGT1, POMT1, DPY19L3, HS3ST2, CHST2, DPY19L2, PIGF, HPRT1, GLT6D1, NDST3, GYG1, FKTN, PYGL, B3GNT6, POMK, JUP, HS6ST2, CHST7, PIGV, FUT8, TMTC1, NDST1, QTMAN, GLT1D1, B3GNT4, PIGX, PIGW, B3GNT2, SLC35D2, SIRT6, HS6ST3, UGT2B15, PIGQ, CHST9, PIGT, RFNG, UMPS, TYMP, HHEX, HEXB, FUT3, UGGT1, POMGNT1, PYGM, GYG2, QPRT, FUT7, CHST11, CHPF2, GCNT1, UGT2B4, CHST5, QTRT2, PYGB, CHST4, GYS1, UGGT2, PIGM, B3GNT9, SIRT5, UPP1, GCNT7, SLC35B2, HS3ST4, FUT9, PIGL, GBE1, RPN2, PLOD2, CHST12, PRTFDC1, SLC35B3, HS2ST1, QTRT1, MCAT, SLC35C1, OSTC, FUT2, GYS2, EOGT, CHST10, CHSY3, DPM2, LFNG, GXYLT2, DPY19L1, EXTL2, UGT2B17, XXYLT1, EXT2, OGT, PLOD1, SLC35D1, B3GNT3, EXTL1, PIGO, CHST3, CHST6, TMTC2, CHST14, B3GNT8, TMTC3, PIGB, EXTL3, PIGU, PIGK, TMTC4, POFUT4, EXT1, PLOD3, POGLUT3, UST, POMT2, UGT2B10, QTGAL, RXYLT1, DPM3
Column: mmc2.txt--Unnamed_0

Genes (6): C4A, C2, C3, C5, C6, LTA
Column: mmc2.txt--LT2

Paper: PMC11033141
